Paper: PMC11021470
Gene lists read by software from the paper's tables and supplementary files (Rummagene). Names were converted to human gene symbols, whatever the organism studied; row order is not kept.

Column: 41598_2024_59368_MOESM1_ESM.pdf-0-ACTN1
Genes (12): BUB1, EVL, FLI1, GPR137B, CLU, FKBP1A, LCP1, ANXA10, CD44, GLIPR1, FABP5, CXCR4

Column: 41598_2024_59368_MOESM1_ESM.pdf-0-POLL
Genes (12): TNFRSF1B, SGSH, TYRO3, SAMSN1, SLBP, RAC2, VIM, PRNP, TRAF3, POU2AF1, TNFRSF19, SLC16A3

Column: 41598_2024_59368_MOESM2_ESM.xlsx-File_1-GeneName
Genes (1768): SMPDL3B, MTDH, SORBS2, LRIG3, UBXN6, CDS2, IGF1R, AP3S1, SYT16, ISOC2, LZTS3, EMILIN2, NCF4, DSEL, DUSP15, ENPP1, ODF2L, S100A11, DAPK1, PRSS35, GALNT9, DGKD, CYSLTR1, SIGMAR1, RP2, ARG2, CIB1, SMPD4, SHTN1, CTTNBP2NL, KAZN, LIPA, BRI3, SULF2, MSRB3, FAM237A, CMTM6, LASP1, WNT5B, MSN, VSTM2L, MAPK6, ARHGEF6, KIF16B, ASB2, GABRA5, UBASH3B, STX7, SMPD1, GRHL1, GNPDA2, PSAP, FAM124B, MYL6, ARHGAP12, SIK1, NIPA2, D2HGDH, PPM1J, SGCE, INVS, TBC1D15, NAA40, SMOX, NATD1, TRIM47, ADAMTS9, RHOJ, CAND2, PLPP3, LMBRD1, IL2RG, TNFRSF11B, FAM91A1, LAMP1, NRCAM, CYTH4, ADARB1, LINGO1, GPSM2, YWHAH, IFI30, PIK3R6, SLC27A6, NPC1, PDCD1LG2, CTNNB1, MILR1, ZBTB7C, CLTA, DKK3, EFCAB14, CAPZA2, SCAMP3, DAW1, ENTPD7, CAPN11, TRIM14, PREX1, ENAH, RAPGEF2, NIPAL2, IL7, MOB3C, TENT5D, UBE2E1, TESC, ETV3, RAB3IP, FRMPD4, RO60, CR1L, MTMR6, CLDN3, SERINC3, ENTR1, GBGT1, MYO1B, FBXL7, LAMTOR3, ROGDI, NSMAF, FYN, BTK, CYBB, CD63, COA3, CSTB, DAB1, LRRC8A, DAAM2, TRPV4, GHRL, TMEM127, NANOS1, UBE2V2, TM4SF19, EPB41L1, SLC35F1, CLCN7, GPR27, SLC12A7, DOCK10, ARL11, GDAP2, KLHL9, SOCS1, ARHGAP18, TIFA, CPN1, DGKA, ATP11C, CAMKK1, THEMIS, SWAP70, CCDC93, SPART, NUDT9, GPR158, PCSK5, VMO1, RAB4A, DIP2B, ABHD4, ATXN1, GPA33, STUB1, MYOC, GRB2, PPP2R2B, PHLDA2, AZIN1, GNAI3, CCDC88C, PIK3R2, AQP4, SRA1, ADAM19, STK10, RAB32, AP2S1, FBXW7, RASGRP1, AMPD1, MAP3K3, RPL26, NMI, FBXO6, AIG1, CMTM4, CNNM2, ADGRG6, ETFBKMT, ATRN, SEMA7A, TSPAN13, MYO6, ZNF503, BACE2, HAPLN2, ZNF516, GIPC1, AP1S3, SNAP23, KRT19, PROX1, RNF19B, BEST1, STK11, EPS15, SEC14L1, CEP85, STK4, MLX, MBOAT1, ATP7A, NAPEPLD, ARPC3, STK40, ERBIN, SSX2IP, SPTY2D1, OLFM1, HGSNAT, CRIPT, MGAT3, SORBS1, SOWAHA, CARMIL1, PIEZO1, EVL, SLC60A1, GHRH, LRCH1, SKAP2, MADD, DNAAF9, PTDSS1, TMEM131, LRRC57, POLR2F, PKD2L2, PRUNE1, MYH15, RBM24, NCOA4, FBXO3, DOCK9, SIRPA, CD200R1, BRWD3, LRFN2, IL22RA2, DNM1, EEIG1, ADAMDEC1, SLA, BID, PTPRT, KLHL36, ZCCHC10, ABCA3, PHLDA1, SLC4A7, RAP1A, SOX10, BCL2L10, COX14, GCK, ANO8, SERPINB1, ZNF622, KLF9, STAB1, SUCLG1, CIAO2A, AP1AR, RAB18, SEC13, DDX11, SLC9A6, LIN7A, DRAXIN, MORC3, BCDIN3D, ITPK1, ZDHHC9, RCC1L, GNG5, SLAMF8, APOH, CTSS, GFPT1, ATXN3, IGSF6, TVP23A, ABRACL, RAB30, YOD1, HSPB2, PANK3, TMEM108, RAB37, NANS, FAM161B, SLC12A9, KIF26B, SPI1, ZBTB18, BTRC, FBXO30, STRA8, NQO2, C3orf70, SCNN1A, RBPJ, CYB5R4, EEIG2, TTYH2, LAMP2, RAB11FIP2, ANKRD44, PWWP2B, SLITRK1, BBOF1, SLC38A4, NCF1, BRICD5, TTLL5, TYRO3, SNX5, MAP3K21, SLC2A6, SH3BP2, ADAMTSL1, FAM135A, TRIM41, SYNM, WDSUB1, HPS6, GNS, SUPT6H, PDZRN4, JAM2, ANKRD33B, SCAPER, HSPA4L, GIT1, FGD3, NCK2, MMP15, BIRC2, MRAS, IGSF5, CEP68, APOBEC2, ZDHHC13, SCPEP1, TWF2, GSAP, SRGAP1, CRP, UNC119B, CST7, RUFY3, PPP4R1, ARHGEF38, GGT7, GLRX3, MAP3K13, PPP2R2D, TAP1, EXOC8, LGALS3, SCN4A, RAB17, SC5D, SLC41A2, EIF4G3, GNG10, MYBPC3, GNAI2, ATP6V0B, GYS1, VPS37B, DCTN6, ENC1, HGS, CCL26, DNAJC1, DOCK11, IDH3A, ACKR3, FUT9, PLXNB1, NMNAT3, NRN1L, KLHL3, AP1B1, WHAMM, UNC50, NEXMIF, STK39, TYW5, RNH1, LSP1, SRD5A2, FHOD3, AGR3, DSG2, PSME4, FAM181B, ROPN1L, LYPLA1, MAP2, PPP1R2, TM2D1, ADSS2, VIL1, APBB1, RNF2, SLC26A5, PLPP1, SLC25A36, CREB3L1, CYP26A1, CHST2, IRF7, AGBL1, PPT1, WASF3, RDH12, HCK, PTPRB, SMURF1, GNAI1, TEX2, AFF4, CSF1R, DYNC1I1, CACNG2, RNF220, PHAX, ATP6V1H, KLHL20, TBC1D12, GATA5, ARMH4, MYH9, MBTD1, PIGX, MAPK1, TRIM32, ARL5A, TNFRSF11A, UBE2H, QNG1, RAB29, ELF5, PHLDB2, ARL10, JAK1, MIEN1, FGD4, SMIM14, XK, ATP6V1G1, USP36, PKIG, SUSD6, MPP7, NMT1, SPAST, ATRNL1, SLC12A5, ATP6AP2, AASS, BLTP1, SLC6A8, PDCD6IP, MYOF, NBEAL2, MYRF, SNAPC1, CAPN5, PACSIN2, SNX16, DIP2C, CTNS, TSPAN7, PIAS2, GLYR1, INPP4A, MMD, IL17RD, PRR15L, DCLK3, BIN1, SFT2D1, TNNI3K, CD40, MAVS, GMFB, GLMP, BCAS3, RASEF, VAMP4, HIF1A, PHACTR1, EPSTI1, GLA, NSG1, PAPSS2, ZNF385B, FBN2, TTLL7, ARPC5, LY75, CLINT1, TMX4, IFFO2, FNDC10, HPS1, GNB1, DMRTA2, RAC2, TNFAIP2, SCAP, CD200, NREP, GABARAPL2, MAPK1IP1L, MAP1S, ARHGAP27, PLCXD3, SDF2, NAAA, OTOS, ARHGAP8, DOK6, NFKBIE, LMBR1, TRAF3, GCNT7, DOCK1, HAUS2, LRMDA, KIAA0040, TAGLN2, BMP3, CFAP58, NSUN7, GABRA4, ADRB2, ARPC1A, ATP6V1C1, PEX11A, CPT2, CPEB4, ACTR3, FGR, GRAMD2B, CBX6, ANXA4, AKAP11, PRIMA1, CLCN5, TLL2, ELF1, ST6GALNAC2, CTSE, MAEA, CLIP2, OGFOD3, CALHM6, S1PR2, SLC35B2, AVPR1B, SLC35F5, AMOT, HOXA7, SULT4A1, IL10RA, TRAM2, AKT1, EXOC6B, PACSIN3, TIMP2, RRAGD, PTBP3, CHFR, ABCC8, MGAT4C, SPTLC2, CCL19, GFI1B, MEF2A, ATP2B4, CCNY, HERC3, CABLES1, FFAR4, ZP4, IGSF3, PDGFA, EIF4E3, AQP12A, MRM2, OXSR1, IL6ST, BCL2L14, AMN1, SUSD2, NUMB, SAMD9L, TRABD, TRIO, ATP6V1B2, DAPP1, UBE2J1, HTR1B, LRATD2, SUCLG2, SLC46A3, HEXA, GATAD2B, ARPC4, MCUB, DCPH1, OSBPL9, SLC5A9, TLN1, CYBA, LRATD1, ZNF750, ACTB, TMEM53, EXTL3, SLC60A2, RIPK2, TSG101, RBP1, TTLL9, UBL3, NDUFB9, CIB2, ADIPOR2, PRKX, CD151, ASAP2, STMP1, BCORL1, ATXN7L3, FLT1, RNFT1, SH3BGRL3, NDUFS3, DPP9, DUSP8, ARSJ, FAM162A, PLXNA1, CD83, BORCS8, SLC25A33, BAG5, USP46, RFFL, DALRD3, DBNDD1, TMX3, PLXND1, POU3F4, NUBP2, ZBTB41, VAC14, STAT3, DTNA, TSPAN2, CENPX, STOM, NGLY1, ANKIB1, ITGA6, SLC22A23, TMEM119, CFAP206, SPOP, LNPK, TNKS2, SOX8, CDHR1, NT5M, MAPK14, NCALD, CHN1, COL9A2, BDNF, MGST1, PCDH1, SLIT1, NSMF, IRF5, SLC15A2, KLC1, HEY2, PRCP, PARK7, NPTXR, LETM2, GGA2, SLC25A25, MPC1, RASSF3, BCAT1, TMEM86A, LYG2, FAM131B, GAN, YPEL1, BAIAP2L1, TDRD7, HDAC9, LMF1, PAPOLG, AKAP6, TGM4, CMTM7, SLC7A11, RAB11B, SYPL2, SNRNP48, ACO1, DNAI2, ARHGAP44, AIFM2, COLGALT2, HMOX2, JADE1, PKDCC, PAFAH2, RNF141, CCNA1, EIF5, RGS10, EFNB2, MTMR10, FAM168B, ACKR4, CD59, STAP1, KLF12, VTI1B, LPCAT1, ABCC1, PTPRN2, PDE4D, ZNF236, PPP1R9B, VANGL2, SPOPL, GPRIN3, SNX13, USH1C, FKBP1A, SGMS1, SH3BP4, BCL2A1, CSGALNACT2, CHMP2A, CAPZA1, ARPC2, PHKA2, AMER2, TNFRSF8, IMPA1, HSPA12A, AKR7L, CLCN1, LCOR, PDCD10, INF2, ILDR2, NSMCE2, IL20RA, ITGB8, PHYH, TWSG1, CEBPZOS, TNFAIP3, TMEM87A, TMPRSS13, MAT2B, SHANK2, CDKN1B, SUV39H2, SMAP1, GRIP2, IFITM3, RAI2, TNFRSF9, GRB10, HS2ST1, ZBTB33, CERS5, DTX4, PGF, SNX18, BAK1, HOOK2, YPEL5, MTA3, GK5, CCDC83, DOK5, FGD5, FAAH, CYFIP1, ZBTB46, OAF, IFNAR2, AGTPBP1, SCN3B, PARP12, RRAS2, BBX, PIP5K1B, PDZK1IP1, AGTRAP, GTF2IRD1, CPOX, SAMD12, TRAF7, EFHC1, TSPAN14, VPS4B, DRC10, RIN3, HECA, CMTM3, APLP2, FNBP1, PIK3CD, TCP11L1, TERF2IP, AMFR, SLC9A7, MIIP, INPP5E, FMNL2, OAZ2, SEC14L5, DERL3, YPEL2, ZNF292, CARHSP1, SACK1G, SYNGR2, CTNNA1, NLGN3, ITGAV, PHETA1, CTNND1, TRRAP, PCDHAC2, HUNK, DOK1, C22orf23, SH3BP1, LHFPL6, SOX2, NSG2, HEY1, PABPC1L, SYK, MPZL1, RFTN1, XKR8, DPYSL3, TRMU, TNFRSF19, C8A, PLEKHH3, CTSZ, SLC44A2, KCNA4, DEK, MYO1F, PLAAT1, SLC19A3, ASCL2, TMCC1, PRKAB2, CD274, UBAC1, ERBB3, ANO5, FNIP2, OSTM1, RAB14, VEPH1, B3GNT2, PHGDH, MEAK7, SAP30, NFKBIB, TNN, WDFY2, FAM20B, EYA4, DNAJC5, NMRK1, IFITM1, ST18, DMXL1, TRIM24, PACS2, CADM3, TCIRG1, CHST4, ADIPOR1, BSN, COPG2, CNPPD1, MEX3B, GFOD1, SNX8, NTS, PLEKHM1, CLSTN3, ANKRD28, PPM1E, ABTB1, LRRC32, PGAP3, TNIP1, PRKCA, DRD5, SLC23A2, EPHA3, WIPF1, EPB41L2, NWD2, LGALSL, SRGAP2, PIK3R3, PDGFC, TSPAN4, FBXO34, ZC3H12C, OPTN, CAMSAP1, ACAN, FADS2, RNPEP, RBFA, KDM7A, CEP170B, MPZL2, PGAM1, CASTOR2, TRPV3, SNX20, BTBD3, KATNIP, PRKCD, LAMA5, DEPDC7, GABRP, LDB3, MAL2, IDH1, PEF1, SLC2A1, CYP26C1, TPTE2, DENND10, CHST14, TBC1D14, FAM171A1, RNF34, PFKP, LAD1, TRAF2, FRK, WASHC5, EPS8, CACNA1D, ARF1, TRAFD1, ALS2CL, TMEM183A, MLLT6, SUB1, INSIG2, UTP18, TIAM1, EXTL1, ACYP1, CAP1, MAPRE1, KLHL14, CYRIB, NLGN1, CTTNBP2, B4GALT5, TGFB1, RNF213, SLC7A4, OSTF1, DOCK2, NID1, SLC35C1, SFTPA2, NUDT7, NT5DC3, CACFD1, FHDC1, VMA21, LRRC8C, UBE2W, PLEKHB2, IFNGR2, BCAN, MEPE, ASPNAT, RBM47, USP19, THEMIS2, CHMP1B, BASP1, IRAG2, BEND5, PTPRS, TNC, CHAD, TOM1L1, GRK5, CHMP4C, ARSI, NCF2, SDC1, PAX6, ADAM20, IAH1, LDB2, OGFR, VDR, PPP2R3C, GRN, CCNG2, IQSEC3, SMIM15, BROX, SDC4, SYF2, ZNRF1, LIPI, COA8, RNASET2, TRUB1, SLC20A2, TANK, FBXL3, PI4KB, SMAP2, CDC42SE2, CSTA, STOX2, HEBP1, PTGES, CACUL1, SH3GLB1, UNC13B, MOV10L1, BUD31, IL1RAP, LYSET, CUBN, RAC3, SLC35B4, SARAF, SBNO2, PAK5, LDLRAD4, FYB2, RMDN2, ANO4, VPS50, GRIK4, TSEN15, FUT4, CREB3, CCNI, IFI35, SOX21, BAHD1, DUSP5, EPN3, TRIM71, MAPK15, GID4, RHBG, SYNJ2BP, A4GALT, SPRYD3, GPD1L, NCOA2, MAL, HINT3, LYN, DYNLT1, GRIA1, MINDY2, LPAR2, WDR53, THSD1, ARHGEF26, CORO7, SCN8A, AACS, CTBS, OTOA, RGS3, GRAMD1C, HHEX, CCL1, DOCK3, NR5A2, ETV7, GALNT12, DNAI7, SGK1, STX8, SAMTOR, CD300LG, RNF128, DUSP16, B4GALT6, BLNK, NEK7, ARL4C, BCR, SPAG9, CYP1B1, NUP58, PDZD8, CPNE7, KCTD14, ZYX, CLBA1, BOC, CLDN23, PTPRO, GNAL, TDRP, PARD3B, KIF1B, RAB11A, MAGI1, SPTSSA, PTGR2, RNF217, PARVB, PDE7A, NOL4L, BPGM, SH3PXD2A, MAP3K8, TRPV2, HTATIP2, IL4I1, DNAJB14, LRRC1, ANKRD13A, RAC1, FICD, FBXO33, KALRN, FSD1L, EPB41L4B, CEP19, CD80, L3MBTL2, ZNF710, GUK1, EDC4, RNF138, HEPH, SPR, FAM107B, CABLES2, CNMD, ANXA11, RHOQ, MERTK, C8B, AKR1E2, CHST9, PLCXD1, SCARB2, TOR1B, ABCA4, SDC2, STXBP4, MYL1, ELMO1, SCAMP1, NPTN, ACTR2, NRBF2, FAM241A, ABCD4, NKX6-1, CCDC80, SLC15A4, GSN, UBE2G2, CYB5R3, RAB24, FBXO2, SDCBP2, CHMP7, PPP1R3D, CRACD, ARRDC4, CDC14B, SYT2, LMCD1, GJC2, FAM177A1, BMP2, TSPAN3, BCL2L11, IFI27L1, WWC3, CLN8, KREMEN1, UBE2F, KLHL25, CCN4, PAK2, TCF20, SOX14, TMEM200A, PRPS2, COTL1, TMEM229B, ANGPTL7, CD2AP, ARL6IP1, TBCC, PNPLA7, LIMA1, IL1R2, DENND2B, GPX1, FBXO45, SOX13, PLA2G5, CD47, MAPKAPK3, PCDH15, ITPR3, INHBB, CHPT1, DUSP21, TNNI2, RAB31, NHLRC3, RNF144B, PEPD, B3GLCT, TGFA, ATP6V0D1, SLC26A9, RAB21, DCX, LZTR1, MARCKSL1, CD81, SGSH, ARID3C, TMC5, SLC16A3, PLLP, SLC31A2, ZNF704, CASS4, ID2, ACOX1, TTC9, CSPG4, IL17REL, SGCD, DDR1, PCYT1B, TMEM130, DLG3, RASSF9, CAP2, RAB39A, RCOR1, TNIP2, IDS, ZNF706, UNC5D, RETREG1, UCK1, HHLA2, ELOVL7, CYRIA, CD3E, SSTR2, ATP11A, TTL, HTRA1, PLEKHA3, TRAF4, STING1, ENTPD6, RAB5C, HPS3, MARK3, SNTB1, SASH1, JUP, TRPM2, SQSTM1, SPARCL1, DENND3, MET, C9orf72, MAPK12, TMEM132D, EN1, GSE1, ARMH3, ITGB2, FHIP1A, RPP25L, SLC49A3, EFHD1, RAB7B, MARCKS, SGPP1, ARHGEF9, EDF1, CREBL2, FRG1, DLL4, TMBIM4, ATPAF1, GOLGA4, PSEN1, ACP5, BATF3, HOXA1, HABP4, H4C15, ARMH1, NRIP3, ADGRG2, UBFD1, KLHL5, SPATA6, PLAC8L1, PEX26, TMEM9B, TMEM42, PAWR, TSPAN15, DPY19L3, SLC66A1, LAPTM4A, ZC3H12D, CLIP1, IRX5, SCCPDH, FGFR1, SH3BP5, ADAM10, RNF168, SLC9D1, SGPL1, CHMP2B, TMEM63A, AFG3L2, STS, CDK17, SLC16A9, PALLD, DYNLRB1, DPP10, FAABTP, NISCH, PPEF2, CNKSR2, FUCA2, CALM1, PTS, ZEB1, SPTLC3, SLC16A14, ATP13A4, TPD52L2, MYLK, NSMCE1, CD99L2, TAF13, SLC38A9, CRYAB, VPS39, PIK3C2G, MAPRE2, LNPEP, HADH, B2M, AGPAT5, TMEM178A, ALDH3A2, CTTN, MVD, COMMD2, PDCD2, KLF7, SLC39A11, PLEKHS1, RHPN2, CHMP3, ADIPOQ, USP18, BCL10, COL22A1, UBXN4, PLPP6, MBD4, ZNF277, GRTP1, NECTIN3, GAL3ST1, TPM3, PLCG2, VWC2L, GLRX2, SLC6A7, LEPROT, TAGAP, EML1, PCTP, CD9, MTMR4, DGCR6, CHST3, FAM81A, LACTB2, ASPG, VSTM4, B3GNT5, GALNT2, SLC39A13, GCC2, CECR2, ASAH1, GCNT4, PLEKHA1, ANKRD29, PIWIL1, GTPBP1, AOAH, CDCA7L, GUCY2C, ST8SIA4, SELENOO, GCNT3, ASB1, RELT, RIMS2, RAP2C, SLC2A14, TEX264, CDH11, RAI14, ATP2C1, RBBP8NL, NRP2, STK38, DDRGK1, TBC1D2B, STMN3, SLC22A5, SLC66A2, TNFRSF21, PTPRA, SLC8A1, MEA1, RAB5A, ZNF593, CLDN12, TALDO1, HMOX1, TTLL1, NUDT1, ABCD2, DRAM2, RGN, GPR137B, DDHD2, MUC13, SRC, OLIG2, SPTBN1, TM7SF3, NIPA1, PTPN6, ENOX1, ARL4A, LIN54, TUBB6, COLQ, FGF12, LRIF1, DAP, SLC25A24, SPPL3, UNC93B1, SACK1C, CXADR, DAPK2, NECAP2, RPH3AL, STXBP1, CD44, FADD, OSBPL8, PRLHR, TMEM120B, PLPP5, MARCO, RAMP2, RNF144A, UBIAD1, ENPEP, AKR1A1, C1orf115, ITPRIPL2, DNTT, EPHA7, PDK3, IGF2R, LYST, EGLN3, NCKAP1, MYDGF, EFNB1, TAP2, GLI2, ALOX5AP, RAB22A, HEATR5A, MATK, PRKCB, TMEM171, SUPT20H, DNAJC24, YWHAG, TOX3, YWHAQ, CLVS2, UGDH, STC1, CASC3, PLXNB2, KAT2B, ARHGAP42, SERINC5, SLC41A1, METTL9, CASP7, C2CD2, BMPR1B, SOWAHC, ATP6V1D, ODC1, CERS2, SLC16A2, ACAP2, DRC11, VAPB, SLC9A3, CCDC28A, HS6ST3, HEPHL1, MMP27, PTP4A1, LRRC8B, PRSS23, LPL, WFS1, BMP2K, RIPOR2, CHD7, FABP5, ADGRL4, TMEM255A, CXCL13, RIC8A, HDAC11, FZD7, GPR61, C1orf35, WBP2, SLC35D1, PRADC1, NPC2, GNB4, CHCHD6, TAOK1, TMSB4X, HECTD4, TAMALIN, FAM32A, TMEM123, SH2B3, PRNP, PLA2R1, PFKFB2, PDZD11, NIBAN2, NAA30, FOXG1, SUGT1, SLC26A11, PAK1, TATDN3, NEK6, FLVCR2, TAX1BP3, RASSF5, KLF5, C11orf52, SEC11C, TFRC, SLC25A43, ST6GAL1, TMEM41A, RESF1, HSBP1L1, ATP6V0A1, CHST1, SLC38A10, PGBD5, RAB3IL1, CAV2, DOCK4, CCDC50, RNF13, ARHGDIA, CKB, CDC42, TRAF3IP2, SSH2, TAS1R1, RALB, PXYLP1, JKAMP, DNASE2B, PLCD1, SCUBE2, IL2RB, ADAMTS10, SPP1, MFSD11, ARPC1B, CPS1, RND2, PRODH, FKBP15, MUSK, DHRSX, ENTPD5, WBP2NL, DNAH7, MYLIP, RAB11FIP3, ADD1, SOX5, PRKAG2, M6PR, JCAD, CLGN, CSF2RB, TRIM8, SUSD1, PXN, CAMK2G, AP5M1, DIRAS2, RNF145, GUSB, HMGA1, MLPH, STARD5, PIAS1, MXI1, EPHX1, MGAT4B, AIF1L, CTSB, RAB8B, CERT1, GLTP, PLCB2, COG7, COL18A1, RFLNB, N4BP3, CDKN2B, CD14, STX12, RTN4, CDC42EP3, TASL, C1orf116, CHMP1A, DENND1B, SSU72, PIK3CB, KLHL17, SYBU, ZDHHC21, AMD1, PLAU, CYP4A22, BLOC1S6, UBE2L3, NFATC2, NICOL1, DISC1, VRTN, FYB1, KBTBD8, ASRGL1, TDRD9, ARHGAP31, KCNB2, BET1L, WASL, UBE2Q2, GPT2, NFKB2, WWC2, MYO1E, LSM1, DTX2, MAP4K4, LMO2, ARHGEF12, MCF2, KIAA1671, MTAP, LYPD6, GLRX5, TXNRD3, MOCOS, CETN2, NCOA7, TMEM50B

Column: 41598_2024_59368_MOESM2_ESM.xlsx-File_2-GeneName
Genes (15): TNFRSF11B, ANXA4, NFKB2, TNFAIP2, SPI1, TNFRSF11A, MARCKSL1, ITGB2, SOX8, AIF1L, PRNP, ANXA11, ITGB8, CLDN3, CCL19

Column: 41598_2024_59368_MOESM2_ESM.xlsx-File_3-GeneName
Genes (69): BATF3, MLX, ZBTB33, DHRSX, NR5A2, GFI1B, ZNF750, STOX2, ELF1, MYRF, KLF12, SOX8, ZBTB7C, ZNF516, ELF5, HEY1, NFATC2, ZEB1, MEF2A, GATA5, PROX1, ST18, DMRTA2, KLF9, ETV3, CREBL2, SOX2, POU3F4, NFKB2, ZBTB46, IRF7, MXI1, HEY2, ZBTB41, SOX14, ZBTB18, PAX6, BBX, VDR, HHEX, SOX13, IRX5, SPI1, SOX10, ZNF710, ZNF704, LMO2, ID2, OLIG2, HOXA7, KLF7, ASCL2, SOX21, CREB3, NKX6-1, GRHL1, RBPJ, HIF1A, ETV7, KLF5, IRF5, EN1, CREB3L1, GTF2IRD1, HOXA1, STAT3, SOX5, ZNF292, ZNF236

Column: 41598_2024_59368_MOESM2_ESM.xlsx-File_5-GeneName
Genes (11): IL17REL, IFNGR2, IL10RA, IL6ST, TNFRSF11A, IFNAR2, CD44, IL4R, IL22RA2, CSF1R, IL1RAP

Column: 41598_2024_59368_MOESM2_ESM.xlsx-File_6-GeneName
Genes (366): PLXNB1, GPSM2, STING1, RFFL, CD81, RAC1, ST6GAL1, ENAH, DLG3, DAPP1, UNC93B1, MTDH, S1PR2, NPC1, SYT2, TNIP1, RAMP2, ATP7A, TRIO, NMI, FGFR1, SULF2, CREB3, YWHAH, PLA2R1, DKK3, PAWR, GRB2, SPART, ITGB8, FZD7, SPAG9, HGS, CTNNA1, PIK3R2, DSG2, EFNB2, PDCD10, TIMP2, ITGA6, TNFRSF11A, CAV2, XKR8, JADE1, RHOQ, PDGFA, GNG5, TM7SF3, CTSB, RAPGEF2, RNH1, AMOT, HAPLN2, CTTN, SMPD1, MAGI1, AKT1, SOX13, STK39, JUP, A4GALT, PTPRT, TWF2, UBE2L3, PTPRO, FYB1, SGK1, TWSG1, CD47, CASS4, TNFRSF8, SGMS1, TRAF7, TMEM123, UBE2H, STUB1, GALNT12, VAMP4, SDCBP2, TCIRG1, EFNB1, EPHA3, NRP2, ARHGEF12, BLTP1, SEMA7A, RAB4A, PDGFC, CLIP1, PACSIN2, NISCH, CXADR, ARPC1A, DAPK1, ARL4C, AP2S1, ITGB2, PLXND1, CSF1R, SLA, RAB17, FNBP1, TNFRSF19, STX7, DDRGK1, BMPR1B, ERBB3, IL6ST, B2M, BCR, ADAM10, PRKCD, CREB3L1, IFITM1, ARF1, IFNAR2, LYPLA1, PPP1R9B, DENND1B, VIL1, TAP2, DGKD, BIN1, CD3E, ATP6V1H, ID2, BCL2L10, RAB11B, ELMO1, SWAP70, IL22RA2, RNF213, IFNGR2, ITGAV, UBE2J1, NBEAL2, RHOJ, ADARB1, VPS39, RIMS2, NFKB2, CAPZA1, CTSS, NLGN1, RAB5C, CERT1, PDZD8, DNM1, JCAD, MSN, PALLD, MAL, ATP2B4, CYRIB, CD151, UBASH3B, SPTBN1, PDE4D, TRAF2, GNAL, TNFAIP3, SLC12A7, SLC20A2, ADIPOR1, CD9, CTNNB1, RAB5A, CYTH4, ITPR3, CD2AP, ANKRD13A, MYLIP, CUBN, CDKN1B, SMAP2, COL18A1, EXTL3, HTRA1, USH1C, RFTN1, PAK1, SPPL3, SLC9A6, WASL, BIRC2, PRNP, FADD, LYN, LDLRAD4, NUMB, RAB21, MET, KLC1, IGF2R, STAT3, SYK, PIK3CB, ACKR3, TGFA, SEC13, CTNND1, BOC, OXSR1, AKAP11, GRIA1, MAPKAPK3, TRIM71, EPN3, FLT1, SLC9A3, LNPEP, MADD, RNF128, CACNG2, GRK5, SNX5, PRKCB, PLCG2, CD63, PTPN6, CARMIL1, LMBR1, ADGRG2, CD80, LEPROT, BTRC, ARHGAP12, TLN1, TSPAN4, ATP6AP2, RIPK2, BLNK, ACAP2, RAB11A, TSPAN15, MAT2B, MYOF, AMER2, PSME4, ADIPOQ, FYN, NPC2, PAK2, NPTN, PLXNB2, ZDHHC9, CYSLTR1, CLTA, RNF34, PLEKHA1, UBE2Q2, TFRC, ADGRG6, MAPK14, OPTN, JAK1, PRKCA, IL2RB, BID, SSX2IP, DLL4, CIB1, HHLA2, SDC4, RAB11FIP3, GSN, PREX1, SMURF1, CLINT1, SNX18, SPOP, LY75, PLPP3, LAD1, TAOK1, IQSEC3, BAIAP2L1, GNAI3, TNFRSF21, SCARB2, ADIPOR2, PSEN1, LSP1, PIEZO1, TSPAN14, VEPH1, LNPK, MYO6, CCNY, CD40, HERC3, CAPZA2, SRC, GNB4, PLXNA1, RTN4, ACKR4, VWC2L, GNAI2, SDC1, KRT19, IGF1R, PSAP, FGR, HIF1A, FOXG1, ZYX, ATRN, PIK3CD, GCC2, APOH, ERBIN, RGS3, AP1AR, ARPC2, HTR1B, NCF1, CALM1, ADGRL4, ADRB2, MPZL1, FYB2, GNAI1, BTK, SHANK2, STOM, MAPK1, PIK3R6, TMEM87A, TNFRSF11B, TRAF3, RAB11FIP2, NLGN3, AP1B1, ARHGDIA, ATP11C, LAMP2, SLAMF8, ABCC1, DDR1, PACSIN3, MYO1E, BMP2, EPHA7, LMBRD1, M6PR, TUBB6, LYST, RAB22A, ELF1, RIN3, YWHAQ, MYH9, CDC42, PTPRA, APLP2, GNB1, TSG101, VPS37B, IRF7, LGALS3, PTPRS, EPS15, LAMP1, CD44, CHMP2B
